Paper: PMC10746205
Gene lists read by software from the paper's tables and supplementary files (Rummagene). Names were converted to human gene symbols, whatever the organism studied; row order is not kept.

Column: mbio.02651-23-s0002.docx-0-Genes
Caption: Short hairpin RNAs (**Table S2**)  mbio.02651-23-s0003.docxshRNAs  Click here for additional data file
Genes (15): RYR1 PINK1 IL18 MFF RYR3 MFN1 ACTB HMOX1 VDAC1 ATP2A1 RYR2 OPA1 ATP2A2 ATP2A3 ATF4
